Paper: PMC11130352
Source: Rummagene, which extracts columns of genes from supplementary tables. Genes are given as human symbols even where the study used another organism, and not in the table's order.

Column: fgene-15-1405307.nxml-TABLE_3-Gene_n_42
Genes (39): ABCC6, ABCG2, ACE, AKAP9, AKT2, APOB, CACNA1A, CELA2A, CITED2, CLCN2, COL4A1, DMD, DSC2, ELN, EPAS1, EPOR, ESR1, EYA4, FLNC, FLT4, GATA4, HCCS, LAMA4, LRP6, MYH11, MYH6, NKX2-5, NOTCH1, NOTCH3, PRDM16, PSEN2, RNF213, RYR2, SCN5A, SCNN1B, SDHD, TNNI3K, VCL, WBP11

Column: fgene-15-1405307.nxml-TABLE_5-Gene
Genes (10): ABCC6, ELN, EPOR, GATA4, HCCS, LAMA4, MYH11, NOTCH1, NOTCH3, WBP11
